Paper: PMC2695778
Gene lists read by software from the paper's tables and supplementary files (Rummagene). Names were converted to human gene symbols, whatever the organism studied; row order is not kept.

Column: pgen.1000508.s010.xls-Sheet1-Unnamed_3
Caption: (r2<0.2) SNPs with three additional candidate signals. Further, we excluded recently reported BMI loci (**Table S10**)  The association results for waist-circumference and waist-hip-ratio to the recently reported 17 BMI loci.(0.03 MB XLS)  Click here for additional data file
Genes (11): ETV5, FAIM2, FTO, GNPDA2, KCTD15, MAF, MC4R, MTCH2, NEGR1, PRL, SH2B1
